Paper: PMC11102075
Source: Rummagene, which extracts columns of genes from supplementary tables. Genes are given as human symbols even where the study used another organism, and not in the table's order.

Column: genint-15-20230003.nxml-Table_1-MAPKs
Genes (6): MAPK1, MAPK10, MAPK3, MAPK7, MAPK8, MAPK9
